Paper: PMC10184379
Gene lists read by software from the paper's tables and supplementary files (Rummagene). Names were converted to human gene symbols, whatever the organism studied; row order is not kept.

Column: 12885_2023_Article_10904.nxml--Description
Caption: ARHGAP39 was negatively correlated with infiltration level of CD8 + T cell (r = -0.**1**)  Correlation analysis between ARHGAP39 expression and immune cell marker gene in TIMERM1 MacrophageARG2PTGS2M2 MacrophageMRC1VSIG4MS4A4ACD209TAMCD86CD68IL10
Genes (10): PTGS2, ARG2, CD68, IL10, CD209, STIM1, CD86, VSIG4, MRC1, MS4A4A
